Paper: PMC12699125
Gene lists read by software from the paper's tables and supplementary files (Rummagene). Names were converted to human gene symbols, whatever the organism studied; row order is not kept.

Column: BIT-123-5-s003.xlsx-CHO-K1-D7-Unnamed_9
Genes (1071): BAG6, PBDC1, DNAJB11, GALK1, COPG2, UAP1, HNRNPDL, ETFDH, ELOB, ERMP1, LYAR, AK3, ABCD3, ELP3, CLIC4, NCAPD2, CCDC124, FUCA1, EML4, PDHB, CARHSP1, HPRT1, LRRFIP1, NAP1L1, GFM1, MTHFD1L, CHID1, MOGS, ESYT2, LRPPRC, ARHGDIA, S100A6, COMMD7, PSMA2, RPL3, ACAA2, EIF2S1, EIF5A, AHSA1, PNP, DDX27, NCSTN, PACSIN2, NAPRT, EEF1B2, RPS28, EMC1, PDCD11, ERAP1, UGGT1, IDH2, EEF1D, HAT1, DEK, SAFB, HSPA4, GMPPB, SLC25A10, BCLAF1, RABL6, SLC1A4, SNRPA1, CDK4, LGMN, CBX5, NECAP2, GSR, MBD3, PAF1, IDH3B, CAPG, ALYREF, FTSJ3, NDUFS1, SRXN1, STK10, SPRR1A, CAMK2G, RABGGTA, TXNRD1, PSMG3, DDB1, SNX8, NPM3, ABHD12, LMBRD1, PGAM1, ALDH16A1, PBXIP1, PRPF6, UAP1L1, CD2BP2, PGK1, C2CD5, CORIN, PDIA4, GCN1, MACROD1, PARK7, TEX10, G3BP2, DAD1, PLTP, BNIP3L, RBBP7, GNB1, MYBBP1A, UBE2K, SUPV3L1, CRK, C1QBP, TIMM50, RBM14, PSMD8, CCDC93, DRG1, HECTD1, STK39, NDUFAF7, CAPN2, BTF3L4, PIGS, PPIF, XPO5, EIF4G2, ERGIC1, FHL2, ATP5PD, PSMD4, CSRP1, CTSD, STX7, SLC25A1, CYB5R3, COPS5, HSPA9, NARS1, PDIA3, DPYSL2, GOT2, CCDC47, SGTA, AGPS, RPN2, PEA15, LARS1, OLA1, ILK, LGALS1, PLRG1, CNOT10, LMNB1, DLD, GNL1, NAT10, KPNA1, ARPC1B, VCL, NUMA1, KRR1, PDPK1, CLPP, GABARAPL2, HSD17B8, KARS1, HSPB1, DNAJC10, EPS8, TXLNA, CBX1, GSTO1, SCARB2, ATP5F1C, KPNA4, MRPS14, ACAT1, USP7, FIP1L1, SPTAN1, NME3, BLMH, SBDS, AP3D1, COPE, WIPF1, UQCC2, LDHA, DDI2, BAIAP2, CLU, NCAPH, GNB4, PDE12, COPA, NUFIP2, DDX21, GOLM1, RPS8, YWHAB, DNAJC3, NSA2, KIF23, SND1, WDR5, GART, MCM3, MYH10, BDH1, FAU, TRAP1, RAB3D, ANXA5, MTSS1, GPS1, NOMO1, DLG1, TNS3, NTMT1, ARSA, CDCA8, HSD17B11, PHLDB1, PHB1, PUS1, ATP1A1, FLOT1, UTP20, ADSL, EIF3C, SUGT1, ABCF2, RNF40, RRM1, ARL2, IPO4, EPB41L2, UPF1, UBAP2L, SNX2, IGF2R, STOML2, CDK1, VIM, PHYH, LMAN1, GALNT7, GSPT1, LIPA, PRDX1, NDUFV3, PTGFRN, DCPS, MCM2, RPL18A, OSBP, ANP32E, ACOT1, DDX6, PKM, UBA52, ANXA6, PSMC6, WDR18, NDUFS4, CAPRIN1, SWAP70, NAXD, PCNA, PLA2G15, MMAB, MECP2, ATP5PO, OXCT1, HMGCS1, CCT4, PUSL1, PI4K2A, PARP14, ITGB1, EEF1A1, TTLL12, RHOB, LIMA1, CSE1L, HSPG2, SRSF4, UCHL5, CBR4, LEMD2, EBP, TPM3, TP53BP1, ALDH6A1, DNM2, EXOC4, SMCHD1, KTN1, GAA, NUP35, CENPV, POLRMT, DNTTIP2, CRIP2, AHCY, ARF6, P3H1, NSF, NOLC1, FOSL1, NPM1, MGST1, NDUFA9, TXNDC5, PALM, SEC24C, LPL, GSS, FBXL20, GNAI2, YTHDF1, DCTN2, SHMT2, PMPCA, KIF5B, IDUA, MYO9B, WAC, AARS2, HNRNPR, TJP2, SF3A3, FUBP3, TGM2, SCP2, CCDC6, CD63, TST, DDOST, AKAP8, SLC25A13, NUDC, GUSB, RPS7, TAGLN2, NIT2, NDUFS7, SH3PXD2A, NNT, CCT8, PPA1, COX15, EPS15L1, FAAH, SEPTIN11, SUCLG1, CHD4, SERBP1, ERP44, RPL4, SYAP1, CNN2, RPRD1B, ZCCHC3, PSAT1, NCLN, MECR, UBA1, SRPK2, RCOR1, ARHGAP1, PREP, FKBP2, NSUN2, STK38, LUZP1, LRRC47, MIX23, COIL, ACTB, PCBP2, ABCF1, ZNF830, EIF2S2, DNAJC19, PFDN6, RSL1D1, TNPO3, ELOC, SF3B1, COL12A1, CCNY, TMED7, HSPA2, FTSJ1, PC, CYC1, CWC27, PCK2, HADHA, CTSB, CANX, ABCB7, EEF1G, HADH, TMT1A, ACTN1, OSGEP, SUN2, ACO2, NOP2, FLOT2, C11orf68, RBM5, DDX39A, PSMD2, CISD3, ERLIN1, POGLUT1, GOSR2, MRPS22, PSMB1, ZNRD2, PRPS1, STXBP1, FXR1, PYGB, RNASEH2B, SBSN, SRRM2, LMNA, FUNDC2, RBM28, YTHDF2, ILF2, SNRPD2, PFAS, EIF5B, MRPS6, UROD, IPO7, GPR143, DNMT1, SKP1, RPS18, GOT1, DYNC1LI1, PIGT, VCP, PXDN, RPSA, CDC23, FTO, LMAN2, DKC1, DHX16, GSTT2, GPC1, DHODH, HSPH1, ACADVL, DDX42, PGD, RNH1, TCP1, AIFM1, NFS1, ST3GAL1, LIG3, ITPA, DHX37, CDC42, NIPSNAP1, STRAP, IDH3G, PRRC2C, ATP5F1B, GSN, METAP2, AKAP12, ILF3, DBN1, MCM6, GALNT2, SRPRA, RAVER1, SLC25A5, SFXN1, PEF1, DHX15, RPS15, FDXR, NOP56, LIAS, PPP2R5D, PSMC4, MAN2B2, HNRNPM, XDH, CEBPZ, TXNDC17, COLGALT1, ARFGAP3, EIF2B3, GGA1, SMIM26, PRDX3, ALDH2, PRKCSH, PSMB2, IARS1, MPST, AKR1A1, P3H2, LAMA5, HMGCR, SMARCC1, PEX14, HNRNPC, MCMBP, OGDH, TCERG1, PRKAR1A, ARL8B, YWHAQ, CDC42BPB, PPP4R2, AGPAT3, TNPO1, PABPC1, SMC4, TXNL1, BSG, KHSRP, NME2, MRPS34, FRMD8, CS, FAR1, FASN, GMPS, PDCD6IP, SEC23A, MYOF, UQCRC2, ACLY, SSB, GOLGA5, PHIP, PLGRKT, LRP1, ATXN2, IQGAP1, TRADD, NRDC, PLEC, BAZ1B, AKR1E2, GLRX3, NANS, ME2, RBMXL1, WDR81, FERMT2, EPHX1, MCCC2, BRI3BP, MFGE8, UBR4, PCYOX1, NCAM1, RRP1B, FUS, SMARCA5, PSMB3, EIF4A2, PLIN3, GLB1, USP14, ADK, OTUB1, PLOD1, HMOX1, PPP1CA, DDX47, MAVS, FDPS, PGM2, PSMD1, CNPY3, TARDBP, NDUFV2, MDH2, CIAPIN1, PSMD9, ALDH5A1, DDX5, MVP, PEBP1, TOP2A, PSMA6, AP2A1, ZNF512, PACSIN3, NUP107, ACOX3, LAMC1, CKAP4, BST2, HNRNPD, TMEM256, PCCB, SRM, ATP5F1A, PPP1R12A, CNOT1, PSMA3, GSTA3, BCL2L1, HSPA5, NCKAP1, PSMD10, PITRM1, LAMB1, LARP7, FLNA, ADH5, PDXDC1, GPATCH11, RPA2, SUCLA2, DLST, HSP90AB1, RPLP2, RAB23, PDS5B, TMED2, ARHGEF2, HNRNPH1, COMMD9, HSD17B4, HSPE1, HUWE1, CSDE1, PPP4C, PSMB7, EIF3G, LTA4H, SERPINH1, NEDD4, MTA2, TM9SF2, RRP9, DPP3, ACOT7, CAD, HNRNPA2B1, DUS3L, TRMT6, KPNA3, SYNE3, PRMT1, PDIA6, RPS6KB1, MLEC, MRPS23, WDR91, LUC7L2, ALDH4A1, EIF3F, PHGDH, PYM1, IMMT, PDK3, PDLIM1, NHERF1, RPN1, GAPDH, LARP4B, USP47, MCM4, ADSS2, PCOLCE, ECHS1, KPNA6, SRSF1, SRRM1, ACADSB, FLNB, CD44, KDSR, GTF2H3, VAMP2, DARS1, MTHFD1, PTPN23, LBR, KPNB1, UGP2, DNPEP, NDUFC2, ESD, NDC1, EWSR1, EIF4G1, CALD1, IARS2, RIN2, MACF1, KHDRBS1, ACSF2, B3GALT6, PFN2, PLBD2, ATP2B1, DHX30, EZR, RRP12, CCDC22, SQOR, SLC35F6, FEN1, PUF60, PLP2, ICAM1, TLN1, HIRA, PSMD6, FKBP15, SGPL1, NUP214, PPFIBP1, RPS6KA3, SUCLG2, TMX1, LAMP2, NFIC, AK2, GPD2, ECI1, DAB2, CUL5, DAG1, STT3B, TYMS, SART3, EPHA2, ARL3, BCL2L13, ASPH, LAP3, SLC25A11, KIF15, ACADS, CBR1, SON, HMOX2, EIF5, TBC1D5, SEMA3B, GLUL, ADI1, SLC6A6, MAPDA, BCO2, USP5, PLAA, COMTD1, SUPT5H, DNM1L, SEC31A, GLIPR2, ACAD9, ACAT2, DNAJC7, SFPQ, PMPCB, ARMC10, ITPR1, CAST, CDC5L, VRK1, PSMA5, SLK, TWF1, MAP6, EHD1, TSN, PHB2, NIBAN1, TBL2, ENO1, SFR1, MAN2A1, CLCC1, CTSZ, SCAMP2, HMGCL, ASF1B, XPNPEP1, TPI1, HIBADH, RRBP1, SUPT6H, ANP32B, VARS1, MAP1B, IDI1, GHITM, H6PD, GFPT1, FTH1, RBM8A, CYP51A1, YWHAZ, AKR7A2, NOP58, DBNL, CCT3, HP1BP3, MRPL54, EIF4B, PLEKHO2, HSD17B7, CAND1, DYNC1I2, P4HA1, NDUFB8, GEMIN4, PEX19, HEXB, RPL5, TMEM109, TFIP11, SMARCA2, HNRNPA3, RBM19, RANGAP1, ANXA1, MMP19, RBM27, SNRPD1, LAMTOR1, PTGES3, RPS3A, CNOT12, PRMT5, RCN1, UBE2I, RAP1GDS1, RMDN3, GOLIM4, ELP1, OCIAD1, FKBP4, GNAS, MAP4, DDX10, STX5, VDAC2, EFEMP1, APOOL, NAXE, PSMC1, HDGFL3, TIMM44, ACTN4, LPCAT3, CSPG4, MATR3, TKT, MYG1, PCCA, SORD, ADA, DUT, RPS17, PLOD3, PDCD4, TUFM, OXA1L, TMPO, C5orf15, SEPTIN9, VWA8, ADRM1, GOLGA4, PSME1, AARSD1, BZW2, EIF2S3, TMTC3, MAGOH, NUP58, PFKL, PTMA, RPA1, DAZAP1, AHCYL1, SERPINB6, RNPEP, ACACA, SUMF2, TRIM28, ACOX1, CUL4B, SH3BGRL, CAMK1, DPP7, ARPP19, SEPTIN5, SF3B3, RPP40, MSN, RANBP2, RAC1, TAP2, SPAG9, PLCD1, CALCOCO2, DYNC1H1, PPM1G, REXO2, AKT1, STIM1, COBLL1, HDLBP, ATP6V1B2, PSMD13, SLC25A12, HMGN5, YWHAG, MRPS27, EIF3I, PSMA1, PRPF8, SPTBN1, DLAT, RRM2, CYB5R1, VARS2, CTTN, CPOX, SYNCRIP, STX12, HSPD1, CLYBL, TMEM209, UQCRB, HNRNPA1, ATP5PB, SMYD5, RUVBL2, SLC25A24, PSMD11, RAB14, UTRN, PPP6R3, IPO5, PREB, DNAJA3, TMED1, FYCO1, TBCA, MYO6, NELFA, RCN3, HYOU1, GDI2, ALDH7A1, RBMS1, DCAF1, SDHB, LXN, GCDH, AP1B1, IAH1, ERGIC3, NT5C2, CSNK2A1, ACADL, TK1, RACK1, EIF4H, IDH3A, MCM5, TAP1, MSH2, CAP1, DNAJC9, LASP1, MMUT, EIF3A, ECPAS, CHMP6, NDUFS2, CDK13, ATIC, HSPA1B, VWA5A, SLC25A20, SDF4, ATXN10, MPI, ARPC4, TUBG1, SUN1, SMC1A, BMP1, SKIC3, WARS1, ALDOA, PA2G4, SSU72, PPP1R18, GANAB, ABCE1, LONP1, POLD1, GPR108, PPID, HDGFL2, ERP29, GNAI3, NSFL1C, PARP1, PDHX, DCAKD, ALDH9A1, ANP32A, ECD, ZYX, AHNAK2, HTRA1, HNRNPLL, ATAD1, EIF2A, PSMD7, NID1, EIF3M, EIF3E, VPS4B, FARS2, ABHD10, RAB3GAP1, PML, SNU13, CTNND1, BTF3, HEXA, REEP5, MCU, CALR, RPS4X, NLN, SNRNP200, NACA, GLA, RUVBL1, AAAS, MACROH2A1, RBM25, AACS, PDCD6, UBAP2, PSME2, DDX17, WDR43, PPP4R1, EEF2, EPRS1, ACIN1

Column: BIT-123-5-s003.xlsx-Whole_cell_Ubiquitin-Unnamed_2
Genes (33): S100A6, RPS4X, CFL1, PSMB5, PPP2R1A, PSMD4, DCAKD, LSS, GNAI3, SGTA, SLC3A2, CCT7, RPL18, SLC1A4, GJA1, HNRNPM, CUL2, FBL, CTPS1, RAB14, U2AF2, PSMA4, PSMC6, CLTC, FLNB, RUVBL1, ADRM1, EEF1B2, CDK1, RPS3, H1-0, GSTP1, RPL13A

Column: BIT-123-5-s003.xlsx-Whole_cell_Ubiquitin-Unnamed_5
Genes (18): VCP, EZR, PRPS1, SLC1A4, CYP51A1, PSMD2, GJA1, PITPNB, VIM, IPO5, GNAI3, ACTB, UBA1, GDI2, MAP1B, UCHL5, TCP1, HUWE1

Column: BIT-123-5-s003.xlsx-Whole_cell_Ubiquitin-Unnamed_8
Genes (97): CBX5, CFL1, HEATR1, PCM1, EEF2K, H2AZ2, SC5D, PDS5A, PSMC1, CAT, SMARCA5, ECPAS, MAP1B, BUB3, TBCD, TMPO, PTP4A2, SMCHD1, ANXA5, TXNL1, PPP2R1A, ACTA2, CD44, USP14, FLOT2, VAT1, VWA8, ARL2, FKBP4, YWHAE, HTATIP2, ATXN10, LARS1, PRMT5, RARS1, CDIPT, ASCC3, MSANTD4, PLAA, DDI2, PCNA, VAMP7, AARSD1, ACSL1, MOV10, HUWE1, LPL, ZC3HAV1, FAF2, FLOT1, SCAMP3, GJA1, ATXN2L, LBR, NUMA1, PDLIM7, STIP1, SEC23IP, TAGLN2, TMED4, UBA52, SH3GL1, RPL15, LDHA, DARS1, SLC6A6, DDX21, PHGDH, STRAP, ATP6V1E1, GAPDH, LSS, VPS36, CDK6, CBX1, RCN3, FASN, COPG2, HNRNPC, AP1M1, PPP2R1B, BAIAP2, SPAG9, OSBPL11, TALDO1, RPN1, COPA, ACTN1, ATP6V1B2, PKM, MPP1, HNRNPD, TOMM70, TPM4, MGST1, DNAJB12, EPHA2

Column: BIT-123-5-s003.xlsx-Whole_cell_Ubiquitin-Unnamed_11
Genes (7): RDX, MAP1B, DDI2, REXO2, NUP155, EEF2K, RACGAP1

Column: BIT-123-5-s003.xlsx-Whole_cell_Ubiquitin-Unnamed_14
Genes (46): HIRA, GSTM3, ZC3HAV1, LMNA, EEF2, AARS1, AKAP1, HUWE1, ACTR3, MESD, FANCI, ANXA1, LUZP1, USP5, HSPA4, PSMB5, MACF1, HECTD4, CD44, SRSF4, PRPF8, RANBP2, HNRNPK, CYP51A1, UTP14A, XPO5, FLOT1, TRIM47, DLST, PSMD13, CNPY3, ALDOA, ACACA, CAST, CCT7, CLIC1, SLC1A4, DYNC1H1, NOP56, KIF5B, PDCD4, RACK1, SART1, HSD17B10, NCAPD2, DDI2

Column: BIT-123-5-s003.xlsx-Whole_cell_Ubiquitin-Unnamed_17
Genes (153): MACROH2A1, PSMD7, PLTP, RACK1, COPG2, DAB2, CYP51A1, S100A6, SMC1A, YWHAZ, PCNA, RBMXL1, PEX19, CUL5, HSPA2, GNAI2, CBX1, HNRNPM, NCAPH, EEF1B2, TKT, EEF1A1, UBR4, ANXA5, ELP3, FLOT2, ACTN1, PTPN23, AP2A1, PSMC6, GSS, CDC42, ENO1, RANBP2, GALK1, SMARCC1, IMMT, ECPAS, IPO5, EIF3E, EIF3I, PRDX1, HSPA4, PLEC, PSMA3, C11orf68, YWHAB, TCP1, DRG1, MCM6, PLAA, EZR, AKT1, HMGCS1, COPA, RSL1D1, RPL4, DYNC1H1, CTNND1, HECTD1, SNRNP200, C5orf15, GNAS, IQGAP1, TMEM209, EIF2S3, ABCE1, DAG1, SF3B3, SCP2, SMARCA5, PKM, TARDBP, CAD, PSME2, PRPS1, RPLP2, MYOF, HMGCR, LAP3, RPL3, ARL2, SMC4, VCL, PSMD4, ATXN10, RPS8, NUMA1, GMPS, ITGB1, NACA, SLC6A6, LMNA, LDHA, SND1, DCAKD, FLOT1, FUNDC2, PSMC1, SKIC3, RPS7, PHYH, DCPS, CCT3, LAMTOR1, PSMD2, RCN3, PRPF8, AHCY, RRM1, OTUB1, MAP1B, UBA52, CCT8, ADRM1, PSMD1, UBA1, RPS4X, ABCD3, RPS3A, LMAN2, GNAI3, PRKAR1A, LARS1, RPSA, PDCD6IP, ANXA1, DDB1, USP5, EPRS1, CALCOCO2, RPS17, UCHL5, PSMA6, TST, GDI2, AARSD1, EEF2, RPN1, ATP6V1B2, NOP56, SLC1A4, FAR1, HUWE1, MYH10, PRMT1, BTF3, LMNB1, TYMS, FASN, DDOST, RAC1, VAMP2

Column: BIT-123-5-s002.xlsx-CHO-K1-D4-Unnamed_9
Genes (170): PHF2, BANF1, BIRC6, UBXN6, KDSR, ABCA12, PI4KA, CCNT1, ACACA, PSMB5, TRIM47, PKN2, POLDIP3, GLE1, ARHGEF6, ZNRD2, DYNC1H1, KIF3A, NOA1, TRIP10, IQGAP3, MACF1, PLA2G4A, HUWE1, KIF20B, BAZ2B, MESD, PRPF8, KANSL1, POLR1G, PDCD4, SIPA1, GSTM3, TTC17, VPS45, XPO5, AKAP1, BZW1, KIF5B, GFUS, SRSF4, CACNB1, SDC4, ARL13B, FN1, BOD1L1, EEF2, CD44, PARP4, VPS13D, ALDOA, HSPA4, TCOF1, ARL8B, UBE2T, FLOT1, HIRA, HIP1, ACTR3, CEP350, RACK1, ACTN4, DDI2, NT5DC1, NOP56, DEPDC5, CNPY3, BMP2K, EIF2B3, SUPT6H, AARS1, PBDC1, MYO6, CHD2, HECTD4, ERC1, CCN1, FKBP9, BRCA2, DNAJB11, PIK3R1, UBE3C, CAST, BAG5, DPYSL4, CDR2L, LUZP1, ZC3HAV1, RFX5, ICE1, CFAP36, EXOC1, PWWP3B, ELF2, HSD17B10, SEC62, RICTOR, CCT7, SLC1A4, USP14, RAC1, EPS15L1, NCAPD2, CLSPN, XPOT, PAWR, USP5, CASP1, GCN1, ARL2, FLNC, TRPC4AP, BAG6, RNH1, SH3D19, CAMLG, GOLGB1, DLST, SART1, NEO1, ASPH, ORC2, RFX2, LTA4H, QSOX1, EHMT1, CLIC1, NAGA, DNAJB1, RANBP2, GTSE1, TNPO1, LMNA, ANXA1, RAD54L2, PSMD13, PRR12, UBE2E2, SVIL, FAN1, TDRD7, ZDHHC5, HMGA1, HCFC2, LOXL4, NCOA7, TLN1, PTBP1, USP15, HNRNPK, CYP51A1, IPO5, PCM1, DNAJA1, VPS33B, CLUH, MGA, SUPT5H, HMMR, SPPL2A, FANCI, SLC25A3, PPIP5K2, CHD6, RHOT1, SLC34A1, PCGF3, UTP14A, PRKAR1A, SQLE
